Paper: PMC13797445
Gene lists read by software from the paper's tables and supplementary files (Rummagene). Names were converted to human gene symbols, whatever the organism studied; row order is not kept.

Column: v1.xml-Table_A1-No
Genes (6): KRT1, KRT3, KRT4, KRT5, KRT7, KRT9
